Source: Rummagene, which extracts columns of genes from supplementary tables. Genes are given as human symbols even where the study used another organism, and not in the table's order.

Genes (15): EGFR ACTN1 CCND1 ACACB VWF TGFB1 PTPRC VEGFA FN1 ICAM1 EGF KNG1 VIM TIMP1 ALB
Column: jcav10p6384.nxml--Gene_name
Caption: In the GSE**1**  The top 15 hub genes with a higher degree of connectivity in GSE15641 datasetALBVEGFAEGFEGFRTGFB1ACACBPTPRCFN1CCND1ICAM1KNG1VWFTIMP1ACTN1VIM

Paper: PMC6856756
